Paper: PMC7668458
Gene lists read by software from the paper's tables and supplementary files (Rummagene). Names were converted to human gene symbols, whatever the organism studied; row order is not kept.

Column: medi-99-e23024.nxml--Unnamed_1
Caption: The TIMER and GEPIA databases were used to explore further the relationship between TGF-β**2**  Correlation analysis between TGFβ2 and related genes and markers of monocyte, TAM and macrophages in GEPIAGene markersCD86CD115 (CSF1R)CCL2CD68IL10INOS (NOS2)IRF5COX2 (PTGS2)CD163VSIG4MS4A4A
Genes (8): CCL2 CD163 CD68 CD86 IL10 IRF5 MS4A4A VSIG4
